Paper: PMC12430937
Gene lists read by software from the paper's tables and supplementary files (Rummagene). Names were converted to human gene symbols, whatever the organism studied; row order is not kept.

Column: sensors-25-05589.nxml-Table_3-Test_Scenario
Genes (5): C4A, C6, C2, C3, C5
